Paper: PMC11117943
Source: Rummagene, which extracts columns of genes from supplementary tables. Genes are given as human symbols even where the study used another organism, and not in the table's order.

Column: biomedicines-12-01057.nxml-Table_4-Gene
Genes (23): BRAF, CBLB, EIF4E1B, FOXO1, HK1, INPP5A, IRS1, MAPK10, MKNK1, PIK3R1, PPARGC1A, PRKACA, PRKAG2, PRKAR1B, PRKAR2A, PRKCI, PRKCZ, PTPRF, RAF1, RHEB, RPTOR, SREBF1, TSC2

Column: biomedicines-12-01057.nxml-Table_5-Gene
Genes (20): CALM3, CALML6, CBL, CRK, GCK, HK1, IRS1, MAPK10, MAPK8, MKNK1, PHKG1, PKLR, PPP1R3A, PRKAR2A, PTPN1, PYGM, RHEB, RPS6KB1, SLC2A4, SREBF1
